Paper: PMC11868730
Source: Rummagene, which extracts columns of genes from supplementary tables. Genes are given as human symbols even where the study used another organism, and not in the table's order.

Column: mmr-31-04-13460.nxml-Table_II-Target_intersection; Supplementary_Data2.pdf-0-Target_intersection
Genes (29): MMP10, PTGS1, CAV1, AKR1C3, GJA1, PTGS2, BAX, MYC, SLPI, CYP3A4, PIK3CG, CASP8, MAP3K7, PTEN, CASP3, ADRA1A, F2R, CASP9, JUN, AKT1, ADRA1D, ADRA1B, NOS2, TGFB1, DPP4, CTNNB1, MMP2, XDH, MMP1

Column: mmr-31-04-13460.nxml-Table_III-Name
Genes (10): CASP9, PTEN, CASP8, MYC, BAX, CTNNB1, CASP3, PTGS2, AKT1, NOS2

Column: Supplementary_Data2.pdf-0-Fructus_arctii_screening_targets
Genes (48): ADRB2, PRSS1, PRKACA, CHRM1, MUC4, HTR2A, VEGFC, F10, AR, NOS2, MAP4, CHRM3, PTGS1, DPP4, F2R, PTPN22, PDE3A, SLC6A4, GABRA3, BAX, CHRNA7, CHRM4, GABRA5, CASP8, PNRC2, GABRA1, ADRA1A, PPARG, CASP3, KCNC2, NCOA7, FGFR4, DRD1, SCN5A, C3, OPRM1, ADRA1B, PAQR6, CHRNA2, PTGS2, TGFB1, JUN, GABRA2, HSP90AB1, PIK3CG, PON2, CHRM2, CASP9

Column: Supplementary_Data2.pdf-0-Keloid_targets
Genes (35): COL17A1, FGF2, DDR2, SERPINE1, PDGFRB, NEDD4, MMP1, CREBBP, BANF1, FLNA, FAS, NOTCH3, IL6, STAT3, SMAD7, GALK1, TGFB3, SERPINH1, CD36, OCRL, TGFB1, SMAD3, ASAH1, AGPAT5, TP53, MMP2, VEGFA, SMAD4, SMAD2, TGFB2, BMP6, MAP3K7, EP300, TGFBR2, TGFBR1

Column: Supplementary_Data2.pdf-1-NOS3
Genes (49): XDH, AHR, SELE, CYP1A1, MMP2, AHSA1, INSR, RELA, STAT4, F3, CTNNB1, MMP1, TOP2A, ACHE, ADRA1D, SLPI, AKR1C3, IKBKB, SLC6A3, CDK1, ALB, AKT1, DIO1, PPP3CA, GJA1, CALML5, CYP1B1, HAS2, PTEN, VCAM1, MYC, CYP3A4, CASP7, PSMD11, NR1I2, ALOX5, GSTP1, CYP1A2, TNF, SLC6A2, CAV1, GSTM2, HMOX1, MMP10, MAP3K7, ICAM2, F7, CYP2B6, SLC2A2

Column: Supplementary_Data2.pdf-1-APC
Genes (46): ELN, TNC, PIK3CG, MAPK14, GAB1, TNFAIP6, IFNG, CCN2, TIMP1, HLA-DRB1, LAMC2, POSTN, HIF1A, STK11, JUN, FOXL2, FBLN5, LAMA3, MAPK1, ATP7A, HTRA1, FOXL2NB, VDR, ITGB4, RUNX2, FBN1, TIMP3, ITGB1, LAMB3, ANXA2, TIMP2, TMSB4X, CTNNB1, AEBP1, MAPK8, RUNX3, DCN, MMP9, COL7A1, LEMD3, PCNA, EGR1, SP1, DUSP10, HYAL1, AKT1

Column: Supplementary_Data2.pdf-2-CCND1
Genes (42): MDFI, GDF9, HLA-DQA1, RAB3GAP2, TGFBR3, FBXW2, NR3C1, CXCL12, HLA-A, CDK11B, IL17A, IGFBP5, SMAD6, MYH9, LSS, SMAD5, CASP6, BCL2L1, FOXM1, IL10, MMP13, PTGS2, TNFRSF1B, EIF3A, CHORDC1, VCAN, DRC2, CD44, FOS, MTOR, HLA-C, HDAC2, HLA-DQB1, TERT, HLA-B, KRT2, AKR1B10, ADAM17, PTEN, PTGS1, COL1A1, THBS1

Column: Supplementary_Data2.pdf-3-SFRP2
Genes (46): CASP3, CKLF, COL3A1, MMP8, PHGDH, TAGLN, KDR, BCL2, MMP14, RAF1, DDR1, HMGB1, TP63, MYC, FAP, DYNLL1, CBR3, FXR1, LEPR, SFRP1, CASP9, HOXD3, SHC1, POMC, FN1, MET, PAX5, APAF1, IFNA2, IGF1R, HSPA9, FASLG, RRP1, CYCS, HSPB6, GZMB, IL11RA, JAK3, CMA1, UNC5C, MAPK10, NME2, FBXL6, EGFR, CCL2, COL6A2

Column: Supplementary_Data2.pdf-4-MIR503
Genes (32): CXCL8, NOX4, SPHK2, ATF3, PEPD, ADIPOQ, TGIF1, USP37, CASP14, SPHK1, ADAM12, WNT10A, SPARC, COMP, PDGFB, FOXP3, PTBP1, DPP4, LGALS3, NR2F2, CXCR2, IL13RA2, PTPN1, WNT2, IL6R, MYH10, COL5A1, CYP3A4, STAT6, MMP19, HSPA4, USP10

Column: Supplementary_Data2.pdf-5-TRAF4
Genes (29): LUM, PLAUR, DGKQ, KLRC1, COL1A2, CXCR1, BAX, AKR1C3, HOXA11, HLA-E, CTHRC1, CPOX, CASP8, COL6A3, IL37, NFKBIA, PLAU, PHLPP2, DKK3, FOXF1, COL14A1, CYGB, ERBB2, NRG1, PTGES, YAP1, LTBP2, PTN, LARP6

Column: Supplementary_Data2.pdf-6-LINC01655
Genes (33): RSPO2, SOX9, PIK3CB, HSPB1, MYD88, FGFR1, UBE2L3, PLK4, IRF5, APOL1, ADRA1B, TMEM88, ZNF217, LTA, DDIT3, MC1R, TLR4, ATF2, G6PD, RAPGEF3, ILK, TM4SF1, HDGF, ZEB2, ADRA1D, KLF10, ADRA1A, JAK1, CAV1, PDGFRA, H6PD, MME, IL6ST

Column: Supplementary_Data2.pdf-7-ITGA2
Genes (39): MECP2, MT1G, LGALS1, IGFBP2, MT1X, RPL32, MT1F, FOSB, DPT, HLA-DRB5, SATB1, S100A4, P4HTM, GAPDH, PDGFA, SERPINB2, NLRC5, NFKB1, ACKR1, MYH8, FGF1, SDHA, MT1A, IRF3, WNT3A, GADD45GIP1, IGFBP4, SKOR1, ASPN, AGER, SPP1, CD34, IGF1, HABP2, MT2A, TRAF3IP2, FERMT2, MIF, THY1

Column: Supplementary_Data2.pdf-9-HSALNG0010830-001
Genes (45): SLC44A1, INPP5K, TBR1, CRYAA, HEY1, BMX, RAB5A, INPP5J, SKP2, INPP4A, INPPL1, CD1E, ATP6V1H, APPL1, PIKFYVE, PI4KB, CYP11B1, CDKN1B, NOTCH2, GJB2, NOTCH4, LAMTOR5, CDKN3, CR2, PELI2, FOLH1, FSCN2, SYNJ1, ERAL1, CUBN, INPP5E, ARHGAP1, CD19, INPP5B, IL13, JAG1, NDUFAF6, TAB2, CLCN5, TOR1B, LRP2, CD2, NOTCH1, NAGLU, CD4

Column: Supplementary_Data2.pdf-10-PIP4K2B
Genes (49): HDAC4, ACTC1, TPSAB1, KAT5, RAB8A, GNAI1, SNX9, RPS6KA3, XDH, SMARCA2, HES7, NOS2, CTSK, PHF6, PHETA1, SYNJ2, S100A14, PLOD1, GNAI2, MESP2, CREB1, NR4A3, HEYL, SNAI1, CFAP47, PLEK, S100A1, DBH, KRT5, HDAC1, KAT2A, S100A7, GNAI3, DNM3, PIK3CA, HEY2, KRT14, SACM1L, F13A1, FOXO1, RAB35, TP73, INPP5A, EDN1, LMNA, TAF3, HYDIN, SMARCA4, EOGT

Column: Supplementary_Data2.pdf-11-PMS2
Genes (50): ADGRV1, CP, AHI1, ALDH18A1, KDM4C, SMC3, CHD7, ATOX1, HDAC8, ADCY9, KMT2A, PDE4A, KAT2B, TRIT1, LTBP4, FLNC, PPM1A, NSD1, ARID1B, RBCK1, LBR, SVIL, EFEMP2, KAT6B, RAD21, PRRT2, FANCE, EHMT1, NCOA1, PAM, TAB1, EMD, NIPBL, RIN2, ATP7B, KDM6A, AVPR2, KAT6A, LMNB2, KMT2D, RHBDF2, KDM5C, SMAD1, FLNB, LMNB1, SMC1A, SRCAP, ATP6V0A2, MADD, CHD8

Column: Supplementary_Data2.pdf-12-SYNE1
Genes (50): H4C16, SLC4A8, CCDC85C, OR10G2, SNRNP70, SYNE2, H4C8, FAHD2A, H4C9, NEUROD4, H2AC18, CLRN2, H4C1, H4C4, H4C12, DTD2, ANKRD11, GLYATL1, H4C5, H4C11, PTBP3, MIA2, OMD, DCBLD2, H4C14, H4C13, H4C6, H2AC20, RPL14, H4C2, SLC35E3, KRTAP10-5, DR1, FAM53B, FHL5, KRT3, DUSP14, RFLNB, LY86, DCTPP1, RAB40B, TAF1L, COX17, GORAB, LRRK1, H4C3, H4C15, AP1S1, EVL, H2BC21

Column: Supplementary_Data2.pdf-13-STPG3
Genes (47): MEP1A, HOXA5, MX1, FSTL3, PLOD3, PTPRC, S100A12, S100B, BMP1, MMP7, CFI, CYBB, MAPKAPK2, GLUL, PIK3AP1, COL2A1, ABCC9, SFN, CAMP, MUC1, NTRK1, NTRK2, BRAF, AXIN2, F2R, MMP3, F2RL1, GLI1, FGF7, H3-7, WNT1, COL6A1, ESR2, GATA4, DES, GJA1, PLOD2, NT5E, KCNA2, MEP1B, CDKN2A, VIM, HBEGF, IL2RA, KIT, ENG, FOXF2

Column: Supplementary_Data2.pdf-14-ERN1
Genes (19): COL11A1, SERPINB5, MFAP2, MMP10, MB, CALB2, CEMIP, CDKN1C, PECAM1, SOX10, MMP24, CCL3, SLPI, MKI67, EDA, PRG2, CEMIP2, BECN1, KITLG

Column: Supplementary_Data2.pdf-17-GJA1
Genes (12): GJA1, F2R, CASP8, CASP9, PTGS1, BAX, MMP1, CASP3, NOS2, CAV1, PTGS2, DPP4

Column: Supplementary_Data2.pdf-125-MAP3K
Genes (7): JUN, MYC, TGFB1, CYP3A4, XDH, CTNNB1, PTEN

Column: Supplementary_Data2.pdf-127-JUN
Genes (11): AKT1, MMP2, GJA1, CASP8, DPP4, CASP3, BAX, TGFB1, PTGS2, JUN, CASP9

Column: Supplementary_Data2.pdf-234-CAV1
Genes (11): PTEN, MYC, XDH, MMP1, NOS2, PTGS2, AKT1, F2R, CAV1, JUN, PTGS1

Column: Supplementary_Data2.pdf-342-CTNNB
Genes (9): CASP8, BAX, TGFB1, CASP9, CASP3, PTGS2, CTNNB1, PTGS1, MMP2

Column: Supplementary_Data2.pdf-344-PTEN
Genes (8): BAX, PTEN, AKT1, CASP3, JUN, MMP2, MYC, TGFB1

Column: Supplementary_Data2.pdf-451-PTGS2
Genes (11): AKT1, GJA1, CASP8, NOS2, TGFB1, CASP3, PTGS2, JUN, MMP2, MYC, F2R

Column: Supplementary_Data2.pdf-560-Unnamed_0
Genes (5): PTEN, DPP4, CTNNB1, AKT1, PTGS2

Column: Supplementary_Data2.pdf-660-Unnamed_0
Genes (10): PTGS2, PTEN, DPP4, AKT1, JUN, CAV1, NOS2, CASP8, MYC, CASP3

Column: Supplementary_Data2.pdf-661-PTGS2
Genes (9): TGFB1, CAV1, MMP1, XDH, CASP3, AKT1, MMP2, MMP10, PTGS2

Column: Supplementary_Data2.pdf-768-Unnamed_1
Genes (9): MMP1, AKT1, PTGS2, JUN, CAV1, CASP3, TGFB1, PTGS1, MMP2

Column: Supplementary_Data2.pdf-769-CTNNB
Genes (10): TGFB1, GJA1, CASP3, MMP2, CASP9, CASP8, CAV1, BAX, NOS2, MMP1

Column: Supplementary_Data2.pdf-771-Unnamed_0
Genes (6): AKT1, CTNNB1, XDH, PTGS2, PTEN, MYC

Column: Supplementary_Data2.pdf-871-Unnamed_0
Genes (11): MMP2, MYC, CASP3, AKT1, MMP10, TGFB1, CTNNB1, JUN, PTEN, F2R, DPP4

Column: Supplementary_Data2.pdf-873-AKT1
Genes (11): GJA1, CASP9, PTGS2, DPP4, MMP2, CASP8, F2R, TGFB1, AKT1, MMP1, JUN

Column: Supplementary_Data2.pdf-982-JUN
Genes (11): PTGS2, PTEN, AKT1, CAV1, MYC, MMP2, MMP10, TGFB1, CASP3, JUN, MMP1

Column: Supplementary_Data2.pdf-1090-TGFB1
Genes (10): CAV1, MMP1, CASP8, BAX, CASP3, CASP9, PTEN, PTGS2, JUN, TGFB1

Column: Supplementary_Data2.pdf-1196-AKT1
Genes (9): PTGS2, F2R, XDH, CASP3, JUN, CAV1, CASP9, TGFB1, AKT1

Column: Supplementary_Data2.pdf-1303-Unnamed_1
Genes (12): JUN, TGFB1, CASP3, MYC, MMP2, AKT1, PTGS2, BAX, CTNNB1, PTGS1, PTEN, CASP9

Column: Supplementary_Data2.pdf-1341-CAV1
Genes (8): CASP8, CAV1, AKT1, CASP3, F2R, MYC, PTGS2, JUN

Column: Supplementary_Data2.pdf-1410-Unnamed_1
Genes (10): MMP2, MMP10, NOS2, AKT1, BAX, GJA1, MMP1, PTGS2, CASP3, TGFB1

Column: Supplementary_Data2.pdf-1411-Unnamed_1
Genes (10): MYC, CASP9, PTEN, CASP8, AKT1, XDH, PTGS1, CTNNB1, CAV1, CYP3A4

Column: Supplementary_Data2.pdf-1413-JUN
Genes (11): BAX, JUN, DPP4, NOS2, PTEN, MMP10, GJA1, MMP2, CASP9, XDH, CASP8

Column: Supplementary_Data2.pdf-1520-Unnamed_1
Genes (10): MMP1, CTNNB1, CASP3, JUN, PTGS2, NOS2, CAV1, MYC, TGFB1, AKT1

Column: Supplementary_Data2.pdf-1714-Unnamed_0
Genes (6): PIK3CG, CTNNB1, AKT1, PTGS1, ADRA1A, CASP3

Column: Supplementary_Data2.pdf-1794-Unnamed_0
Genes (5): AKT1, ADRA1A, PTGS2, CTNNB1, CASP3

Column: Supplementary_Data2.pdf-1915-Unnamed_5
Genes (5): PTGS2, MMP10, CAV1, BAX, ADRA1A

Column: Supplementary_Data2.pdf-2162-Unnamed_5
Genes (5): PTGS1, MMP10, CAV1, BAX, PIK3CG

Column: Supplementary_Data2.pdf-2230-Unnamed_5
Genes (8): MAP3K7, BAX, PIK3CG, AKT1, MMP2, MYC, CASP3, PTGS1

Column: Supplementary_Data2.pdf-2327-Unnamed_0
Genes (8): PTGS2, MMP10, MAP3K7, CASP3, ADRA1A, AKT1, XDH, F2R

Column: Supplementary_Data2.pdf-2497-6_8965517
Genes (7): AKT1, F2R, BAX, TGFB1, MAP3K7, CASP3, MMP10

Column: Supplementary_Data2.pdf-2594-Unnamed_0
Genes (8): PTGS1, PTEN, CAV1, PIK3CG, MMP2, F2R, PTGS2, CTNNB1

Column: Supplementary_Data2.pdf-2715-6_8965517
Genes (9): BAX, PTGS1, AKT1, MAP3K7, PTGS2, PIK3CG, F2R, CTNNB1, ADRA1A

Column: Supplementary_Data2.pdf-2820-Unnamed_0
Genes (6): MAP3K7, MMP10, CASP3, AKT1, XDH, ADRA1A

Column: Supplementary_Data2.pdf-2885-6_8965517
Genes (8): CASP8, PTGS1, ADRA1A, AKT1, CASP3, MMP2, PTGS2, MMP10

Column: Supplementary_Data2.pdf-3012-Unnamed_0
Genes (7): ADRA1A, AKT1, CTNNB1, CAV1, TGFB1, BAX, F2R

Column: Supplementary_Data2.pdf-3149-Unnamed_5
Genes (10): PTGS2, PTEN, CASP3, PIK3CG, MMP2, CTNNB1, BAX, CAV1, MYC, XDH

Column: Supplementary_Data2.pdf-3279-6_8965517
Genes (9): XDH, BAX, CASP3, PTEN, MMP2, PTGS1, PIK3CG, CTNNB1, AKT1

Column: Supplementary_Data2.pdf-3415-Unnamed_0
Genes (9): CTNNB1, XDH, CASP8, AKT1, PTGS2, BAX, ADRA1A, PIK3CG, MMP2

Column: Supplementary_Data2.pdf-3562-Unnamed_0
Genes (8): CASP3, AKT1, BAX, F2R, PTGS2, PTGS1, CTNNB1, CYP3A4

Column: Supplementary_Data2.pdf-3787-6_8965517
Genes (13): AKT1, MYC, CAV1, CASP3, ADRA1A, CTNNB1, AKR1C3, PTEN, ADRA1B, TGFB1, PIK3CG, XDH, F2R
